Paper: PMC13690020
Source: Rummagene, which extracts columns of genes from supplementary tables. Genes are given as human symbols even where the study used another organism, and not in the table's order.

Column: RA-OLF-D6RA05451J-s001.pdf-1-Unnamed_0; RA-OLF-D6RA05451J-s001.pdf-2-Unnamed_0; RA-016-D6RA05451J-s001.pdf-1-Unnamed_0; RA-016-D6RA05451J-s001.pdf-2-Unnamed_0
Genes (10): FAU HTR1E RPS19 RPS20 RPS21 RPS23 RPS25 RPS26 RPS27 RPS29
